Paper: PMC12283023
Gene lists read by software from the paper's tables and supplementary files (Rummagene). Names were converted to human gene symbols, whatever the organism studied; row order is not kept.

Column: KAUP_A_2469315_SM4296.docx-1-Gene; KAUP_A_2469315_SM4296.docx-1-Forward_primer_5ʹ-3ʹ
Genes (7): TGFB3, GAPDH, IL6, MMP9, IL1B, TGFB1, TGFB2
